Paper: PMC13602318
Gene lists read by software from the paper's tables and supplementary files (Rummagene). Names were converted to human gene symbols, whatever the organism studied; row order is not kept.

Column: v1.xml-Table_1-HGNC_Name
Genes (7): FOS, FOSB, FOSL1, FOSL2, JUN, JUNB, JUND
